Source: Rummagene, which extracts columns of genes from supplementary tables. Genes are given as human symbols even where the study used another organism, and not in the table's order.

Genes (286): RAB23, STK38, MOCS1, AGBL2, ZNF76, H2BC11, H2AC17, OR8U3, DNAH8, OR9Q1, UBD, HFE, ZNF451, GPX6, RPS10, H1-4, BTN3A3, ZKSCAN8, ZNF322, OR4C6, GPX5, KBTBD4, H2AC6, SLC39A7, OR8U1, ANKS1A, SLC43A1, SMIM29, TBC1D22B, OR4P4, CMTR1, OR4A5, SSRP1, ACOT13, GLYAT, MAPK13, H2AC12, GABBR1, PTPMT1, ZSCAN31, OR9G1, H1-5, PNPLA1, RPS10-NUDT3, H1-2, EYS, OR9G4, NUP160, DAAM2, CELF1, PACSIN1, OR8H1, CLPS, KCTD20, OR4S2, TRIM38, NRSN1, HMGN4, BTN1A1, BTN3A2, ZSCAN23, OR5T1, ZKSCAN3, OR5D3, H3C2, PTPRJ, H4C7, OR4C12, TRIM51G, SNRPC, MADD, SRPK1, OR14J1, OR2B8, NKAPL, DDB2, ZNF184, H4C3, OR4C3, PTP4A1, MDGA1, H2AC15, OR5D18, CLPSL1, CPNE5, ZNF311, OR2B6, POM121L2, CDKAL1, HSD17B8, KCNK5, ABT1, ZNF391, KCNK17, SOX4, MTCH1, H3C12, RING1, TEAD3, GPLD1, ZFAND3, MRS2, VPS52, OR2I1, LPXN, LHFPL5, H2BC12, OR11A1, ZSCAN12, P2RX3, FNBP4, OR5J2, BLTP3A, BNIP5, OR8K1, FOLH1, CLPSL2, DCDC2, RPL10A, OR5M1, ACP2, NR1H3, HMGA1, MAPK14, H3C10, OR4B1, BEND6, OR12D3, BTN2A1, PSMC3, OR2H1, DEF6, OR4C46, CSTPP1, IP6K3, ALDH5A1, OR5T2, ZKSCAN4, APLNR, OR2B3, SPI1, MTCH2, H4C4, DGKZ, CDKN1A, OR8J2, PFDN6, CCDC167, H3C1, NDUFS3, PPIL1, BTN2A2, RAPSN, TMX2, C1QTNF4, KIAA0319, PIM1, BTN3A1, FKBP5, OR5AL1, OR5F1, KIFC1, PACSIN3, CNOT12, SCAND3, MAS1L, TIMM10, RAB44, OR4X1, H3C4, BTBD9, TRIM48, OR5W2, BAG2, RIPOR2, OR5M11, PRL, MLN, H4C1, H2AC7, SLC39A13, BRPF3, COL21A1, ARMC12, SLC17A3, OR2J3, GMNN, BAK1, SCGN, OR5L2, CREB3L1, H2BC5, SLC17A1, ARMH2, SLC17A2, H3C3, OR5I1, SLC17A4, ZDHHC5, KIAA1586, FANCE, SCUBE3, KIF6, MYBPC3, TRIM64C, PI16, OR4C16, H1-3, OR5D14, H1-6, CUTA, OR5D16, ZSCAN16, ZSCAN9, OR4A47, TRIM27, SRSF3, OR8H2, PXT1, H4C8, C6orf62, RTN4RL2, DST, AMBRA1, OR12D2, OR5AR1, H2BC15, C6orf89, GLP1R, ITPR3, UQCC2, OR5M10, OR4C5, H2BC1, PHF1, OR2H2, OR2J2, TULP1, FGD2, OR8J1, OR12D1, OR2W1, PPARD, OR4A16, TAF11, OR5AK2, H4C6, SYNGAP1, H4C5, ETV7, CARMIL1, H2BC3, LGSN, PRIM2, TCP11, PGBD1, KHDRBS2, TAPBP, PRSS16, ZBTB9, TRIM49B, OR10C1, ATG13, OR2B2, B3GALT4, NUDT3, DAXX, OR2J1, TMEM217, SPDEF, ZBTB22, TDP2, OR4C15, OR5V1, WDR46, SLC26A8, TRIM51, GRM4, OR5L1, RGL2, ILRUN, MAPK8IP1, OR4C13, LEMD2, ZNF165, RPS18
Column: 42003_2025_8479_MOESM3_ESM.xlsx-S_Data_7-Unnamed_2

Genes (287): TMX2, CLPSL2, RPL10A, FKBP5, GPLD1, GLYAT, CPNE5, OR2B2, MAPK14, OR9G1, GRM4, ZSCAN12, SOX4, TRIM51, H2AC6, OR5T2, NRSN1, PRSS16, H1-2, OR4C6, MAPK8IP1, SRSF3, MTCH2, C1QTNF4, SCAND3, OR8K1, BTBD9, GLP1R, RPS10-NUDT3, FNDC3A, OR5AL1, NUDT3, CSTPP1, MOCS1, KBTBD4, PTPMT1, P2RX3, PGBD1, H3C3, H1-3, DDB2, NUP160, CCDC167, OR4P4, HMGA1, OR14J1, RAB44, TRIM49B, OR12D2, DST, ZKSCAN3, MYBPC3, SLC17A4, BTN1A1, PHF1, FNBP4, OR5W2, HFE, OR4B1, BNIP5, ZDHHC5, SLC17A2, H4C4, H4C7, PTPRJ, ZNF311, UBD, PI16, OR4C13, OR4A16, OR5M10, PPIL1, SNRPC, PFDN6, OR2J2, LEMD2, GPX5, OR5D14, OR5D3, ATG13, GMNN, SCGN, OR5M1, ZBTB9, C6orf62, OR5L2, CMTR1, KCTD20, OR2J3, SCUBE3, RIPOR2, DNAH8, OR9G4, H2AC12, OR2I1, DGKZ, PIM1, CDKN1A, OR5D18, H1-6, SRPK1, MRS2, PXT1, VPS52, OR4C15, TULP1, BEND6, WDR46, H2BC3, BTN2A1, H1-4, ACP2, MAPK13, OR4A5, IP6K3, BAG2, ZNF76, PNPLA1, LGSN, OR4C3, OR5D16, OR8J1, OR2J1, GABBR1, CELF1, OR12D3, C6orf89, OR5M11, PSMC3, ZKSCAN4, BLTP3A, ZSCAN23, OR4C16, BRPF3, TRIM27, H2BC11, DCDC2, OR10C1, RTN4RL2, SSRP1, TRIM38, OR2B6, COL21A1, ILRUN, OR5J2, SYNGAP1, MTCH1, ANKS1A, OR11A1, TCP11, MAS1L, HSD17B8, ZNF184, DEF6, RAB23, RPS10, OR4C46, HMGN4, OR2H2, PTP4A1, PRL, TEAD3, OR4S2, AMBRA1, MADD, APLNR, SLC39A7, B3GALT4, KIAA1586, TMEM217, MDGA1, OR2H1, OR9Q1, SPDEF, OR2B3, OR5F1, ZNF451, FANCE, TAF11, TBC1D22B, H2AC17, H3C12, KHDRBS2, H1-5, H4C6, H3C4, POM121L2, PPARD, CNOT12, RPS18, OR2B8, H2BC5, KIF6, OR4A47, GPX6, DAAM2, H4C8, PRIM2, RING1, SLC17A3, H2BC12, H2BC15, OR5AK2, OR5L1, H2BC1, LHFPL5, OR5I1, SMIM29, OR2W1, RAPSN, SLC39A13, KIFC1, ACOT13, PACSIN3, OR8H2, H4C5, ABT1, ZKSCAN8, OR5AR1, KIAA0319, KCNK5, BTN3A1, CUTA, H3C2, DAXX, SLC26A8, TIMM10, NR1H3, SLC43A1, ARMC12, TAPBP, ZNF165, CARMIL1, CDKAL1, ARMH2, UQCC2, OR4C5, BTN3A2, OR8U3, ZBTB22, H3C1, OR5T1, ETV7, BAK1, ALDH5A1, H3C10, OR8J2, H4C1, LPXN, TRIM48, NKAPL, TRIM51G, CLPS, ZNF322, NDUFS3, CREB3L1, TRIM64C, ZFAND3, MLN, ZNF391, FGD2, CLPSL1, OR4C12, FOLH1, RGL2, AGBL2, ZSCAN9, SPI1, SLC17A1, PACSIN1, ZSCAN31, OR8H1, OR12D1, OR4X1, ITPR3, BTN3A3, H2AC7, EYS, TDP2, H2AC15, BTN2A2, STK38, OR5V1, OR8U1, ZSCAN16, H4C3, KCNK17
Column: 42003_2025_8479_MOESM3_ESM.xlsx-S_Data_7-Unnamed_9

Genes (280): CLPSL1, MTCH1, ZSCAN31, OR11A1, CLPS, BEND6, SPI1, NR1H3, H2AC12, BTN3A2, OR4C5, OR5I1, PRSS16, RAB44, ZSCAN16, SLC39A13, OR5D3, ARMC12, SRSF3, OR14J1, PRL, SLC17A4, C1QTNF4, TRIM51, ZSCAN9, OR10C1, RAB23, CMTR1, BTBD9, H4C7, OR4P4, C6orf89, FANCE, SPDEF, OR9G4, IP6K3, OR5AK2, GABBR1, HFE, CELF1, PACSIN3, PTP4A1, BNIP5, FGD2, TMEM217, OR2B8, KIF6, ZDHHC5, PFDN6, H2AC6, H4C6, H2AC7, MYBPC3, H2BC11, SLC39A7, OR2B6, OR4C16, EYS, OR4C3, ACP2, GPX6, OR12D1, H1-5, H3C10, H2AC15, NRSN1, OR8U3, SLC17A2, OR5L1, DCDC2, TAF11, H1-4, PXT1, ZNF165, SNRPC, OR5W2, KIFC1, OR5M1, TRIM49B, H1-3, SRPK1, LEMD2, ZNF451, BTN3A3, PPARD, PTPRJ, GRM4, H4C4, DNAH8, ZKSCAN8, TRIM27, ZFAND3, RPS18, OR4X1, OR2B3, ZBTB9, SMIM29, HSD17B8, TRIM51G, ARMH2, OR2W1, H3C1, H4C5, CDKN1A, ABT1, OR5F1, GPX5, ETV7, UBD, PGBD1, OR5L2, RPL10A, OR5V1, OR4B1, DGKZ, TRIM38, DDB2, HMGA1, BAK1, OR12D3, ANKS1A, TDP2, OR8J2, ITPR3, TRIM64C, RGL2, H1-6, ZNF391, OR4C12, MAPK14, ZNF311, SSRP1, NKAPL, KCTD20, FOLH1, ZNF322, MAPK13, OR4A47, BRPF3, GLYAT, WDR46, PACSIN1, MRS2, SLC17A1, NDUFS3, MLN, STK38, OR4C6, MADD, OR5T2, H4C3, LHFPL5, TCP11, MOCS1, KIAA0319, DAAM2, POM121L2, RPS10, OR8U1, PSMC3, ZBTB22, LGSN, BTN3A1, NUDT3, RAPSN, DST, H2BC3, BTN2A2, H3C3, LPXN, PIM1, OR4C15, ZKSCAN3, TRIM48, ZNF76, UQCC2, BLTP3A, H2AC17, GMNN, AMBRA1, H4C8, KBTBD4, CARMIL1, OR9Q1, BAG2, OR5D18, OR5J2, CDKAL1, CLPSL2, TIMM10, TAPBP, OR2J3, C6orf62, CNOT12, FKBP5, H2BC5, AGBL2, KIAA1586, ZNF184, PTPMT1, OR4C13, DEF6, PI16, DAXX, CPNE5, H1-2, RING1, OR4S2, MTCH2, RIPOR2, OR2H1, OR5AR1, OR4A16, OR12D2, H2BC1, SCGN, KHDRBS2, OR8J1, CSTPP1, CCDC167, H4C1, MDGA1, NUP160, GPLD1, H3C12, OR5AL1, PPIL1, PNPLA1, SCAND3, ZSCAN12, OR5D14, GLP1R, SYNGAP1, OR8H2, FNBP4, OR8K1, OR2H2, TEAD3, H2BC12, CUTA, H3C4, SCUBE3, TBC1D22B, OR5T1, KCNK5, P2RX3, ACOT13, TULP1, HMGN4, H2BC15, ATG13, MAS1L, PHF1, OR2I1, OR8H1, BTN1A1, OR5D16, SLC17A3, H3C2, CREB3L1, OR2J2, BTN2A1, PRIM2, COL21A1, SOX4, OR9G1, OR2J1, KCNK17, RPS10-NUDT3, ALDH5A1, ZSCAN23, OR5M10, B3GALT4, OR5M11, OR4C46, ILRUN, ZKSCAN4, SLC26A8, VPS52, OR2B2
Column: 42003_2025_8479_MOESM3_ESM.xlsx-S_Data_8-Unnamed_2

Genes (281): BTN2A1, BTN3A1, PACSIN1, OR5AK2, OR8U3, ACP2, GABBR1, OR2J1, MADD, GRM4, OR5D3, DAXX, FKBP5, MAPK14, ZBTB22, OR5D16, ZKSCAN8, CLPSL1, OR5D18, ZKSCAN3, H2BC1, MAS1L, PIM1, KIFC1, FNBP4, H4C8, COL21A1, DNAH8, GLP1R, OR2B3, DCDC2, ZSCAN31, OR8J2, OR2W1, OR4C3, CMTR1, TEAD3, PHF1, OR5I1, OR5V1, SCAND3, H3C1, DDB2, ZNF76, NUP160, H3C4, OR5L2, OR12D1, BEND6, CNOT12, BTN1A1, RPL10A, CSTPP1, GLYAT, H2AC7, SRSF3, OR2B2, FGD2, OR5J2, OR4X1, SLC17A2, OR12D2, ATG13, PPIL1, TRIM48, SPDEF, NR1H3, OR9G4, FOLH1, B3GALT4, SCUBE3, OR2J2, NDUFS3, GPX5, HFE, LHFPL5, OR9Q1, TAPBP, KBTBD4, KIAA1586, OR5M10, DGKZ, SPI1, BRPF3, H1-3, H2AC15, ZFAND3, OR8H2, MLN, SRPK1, ZSCAN16, P2RX3, H4C1, UBD, TDP2, HMGA1, OR4C5, ACOT13, NKAPL, ZKSCAN4, OR8U1, AMBRA1, ZDHHC5, H1-4, H1-6, OR11A1, TRIM51, RAB44, NUDT3, CREB3L1, RAPSN, DST, PTPMT1, OR4B1, CDKAL1, OR5M1, H1-5, KCNK5, BNIP5, LEMD2, SLC17A4, CPNE5, H2AC6, H2BC12, OR5T2, OR4C16, TBC1D22B, H2BC15, OR4C46, RGL2, ITPR3, ILRUN, IP6K3, ALDH5A1, C1QTNF4, OR4A47, RPS18, MYBPC3, CCDC167, OR8H1, OR4C15, BTN2A2, ZNF165, OR10C1, H4C4, H4C3, KIAA0319, ABT1, RING1, BLTP3A, PFDN6, ANKS1A, TAF11, OR5D14, KCNK17, TRIM51G, ZSCAN12, STK38, OR4S2, PI16, BAK1, H3C12, OR8J1, TRIM38, BTN3A3, C6orf89, H1-2, SNRPC, SMIM29, CUTA, H2BC5, H3C10, TIMM10, MAPK13, PGBD1, UQCC2, KIF6, MTCH2, OR4C12, OR9G1, BTN3A2, H3C3, RIPOR2, H2BC3, LGSN, SYNGAP1, SLC26A8, PRIM2, MDGA1, RPS10-NUDT3, ZNF391, VPS52, TRIM49B, ZNF451, AGBL2, FANCE, LPXN, NRSN1, OR2H2, TCP11, OR5M11, ZNF311, H4C5, ZNF322, SOX4, H2AC12, CARMIL1, ZBTB9, GPX6, BTBD9, OR8K1, CLPS, SSRP1, ZNF184, PRL, OR5W2, KHDRBS2, OR4C6, WDR46, RPS10, TMEM217, H2BC11, OR5L1, DEF6, PTP4A1, SLC39A13, PACSIN3, PNPLA1, OR4P4, H4C6, ARMH2, CELF1, BAG2, OR2J3, MOCS1, KCTD20, OR2H1, HSD17B8, CDKN1A, H4C7, H2AC17, OR5T1, CLPSL2, OR2B8, OR14J1, EYS, PRSS16, OR5AR1, OR12D3, FNDC3A, GPLD1, PSMC3, ZSCAN23, GMNN, C6orf62, PXT1, MTCH1, SLC39A7, SCGN, OR4C13, OR2I1, H3C2, PPARD, SLC17A3, ARMC12, TRIM27, PTPRJ, OR5F1, MRS2, HMGN4, ZSCAN9, DAAM2, TULP1, ETV7, SLC17A1, POM121L2, OR5AL1, OR2B6, OR4A16, RAB23, TRIM64C
Column: 42003_2025_8479_MOESM3_ESM.xlsx-S_Data_8-Unnamed_9

Paper: PMC12255722
